Paper: PMC5517040 (part 16 of 40)
Gene lists read by software from the paper's tables and supplementary files (Rummagene). Names were converted to human gene symbols, whatever the organism studied; row order is not kept.

Column: pcbi.1005633.s010.xlsx-Table_S8-Unnamed_639
Caption: stage IIIB LUAD in TCGA (Table 1), with 10 sDNBs identified by our method (**S8 Table**)  The genes of sDNB of every sample in stage IIIB for LUAD.(XLSX)  Click here for additional data file
Genes (10): YME1L1, KIF26B, RUMY2, AKR1B10, CNGA3, CSE1L, CLDN2, FLNC, FAM177B, CSRNP2

Column: pcbi.1005633.s010.xlsx-Table_S8-Unnamed_640
Caption: stage IIIB LUAD in TCGA (Table 1), with 10 sDNBs identified by our method (**S8 Table**)  The genes of sDNB of every sample in stage IIIB for LUAD.(XLSX)  Click here for additional data file
Genes (9): CALML6, OIP5, AGK, CBX3, CEP55, FERMT1, RAD23B, LIN28A, TTLL12

Column: pcbi.1005633.s010.xlsx-Table_S8-Unnamed_641
Caption: stage IIIB LUAD in TCGA (Table 1), with 10 sDNBs identified by our method (**S8 Table**)  The genes of sDNB of every sample in stage IIIB for LUAD.(XLSX)  Click here for additional data file
Genes (10): LINGO1, DLX3, ZNF727, SOX21, FIRRM, PPP1R14D, ELAVL2, SFPQ, MARVELD1, HMGB3

Column: pcbi.1005633.s010.xlsx-Table_S8-Unnamed_642
Caption: stage IIIB LUAD in TCGA (Table 1), with 10 sDNBs identified by our method (**S8 Table**)  The genes of sDNB of every sample in stage IIIB for LUAD.(XLSX)  Click here for additional data file
Genes (9): ZNF280B, CFAP68, MT2A, ABO, ALDH1L2, NMNAT2, XPR1, TFF1, CILP2

Column: pcbi.1005633.s010.xlsx-Table_S8-Unnamed_643
Caption: stage IIIB LUAD in TCGA (Table 1), with 10 sDNBs identified by our method (**S8 Table**)  The genes of sDNB of every sample in stage IIIB for LUAD.(XLSX)  Click here for additional data file
Genes (9): HNRNPA1, ZNF7, TNNI3, SEC24A, PERM1, MRPS17, IMPDH2, ACMSD, MCM10

Column: pcbi.1005633.s010.xlsx-Table_S8-Unnamed_644
Caption: stage IIIB LUAD in TCGA (Table 1), with 10 sDNBs identified by our method (**S8 Table**)  The genes of sDNB of every sample in stage IIIB for LUAD.(XLSX)  Click here for additional data file
Genes (10): NCBP1, CIP2A, DBNDD1, GJB2, ERCC6L, KLK11, LARGE2, COPS7B, RARG, KCNG2

Column: pcbi.1005633.s010.xlsx-Table_S8-Unnamed_645
Caption: stage IIIB LUAD in TCGA (Table 1), with 10 sDNBs identified by our method (**S8 Table**)  The genes of sDNB of every sample in stage IIIB for LUAD.(XLSX)  Click here for additional data file
Genes (10): UCHL5, RFNG, FGF13, OR4C6, RUMY4, DNAJB11, UBE2J2, WDR46, FBXW5, ELOA2

Column: pcbi.1005633.s010.xlsx-Table_S8-Unnamed_646
Caption: stage IIIB LUAD in TCGA (Table 1), with 10 sDNBs identified by our method (**S8 Table**)  The genes of sDNB of every sample in stage IIIB for LUAD.(XLSX)  Click here for additional data file
Genes (7): CCNB1, AGK, SLC33A2, IGFL1, ABCG8, SEC31A, CD2AP

Column: pcbi.1005633.s010.xlsx-Table_S8-Unnamed_647
Caption: stage IIIB LUAD in TCGA (Table 1), with 10 sDNBs identified by our method (**S8 Table**)  The genes of sDNB of every sample in stage IIIB for LUAD.(XLSX)  Click here for additional data file
Genes (10): BIRC5, EPHA3, GOLM1, PAQR4, ZBTB12, NOXA1, CDK1, RTTN, UGT1A9, TERF1

Column: pcbi.1005633.s010.xlsx-Table_S8-Unnamed_648
Caption: stage IIIB LUAD in TCGA (Table 1), with 10 sDNBs identified by our method (**S8 Table**)  The genes of sDNB of every sample in stage IIIB for LUAD.(XLSX)  Click here for additional data file
Genes (10): PCDH7, RPL7L1, DIRAS1, GPR37, CPTP, HSP90AB1, KDELR2, PPP1R14D, IGFL2, KIFC2

Column: pcbi.1005633.s010.xlsx-Table_S8-Unnamed_649
Caption: stage IIIB LUAD in TCGA (Table 1), with 10 sDNBs identified by our method (**S8 Table**)  The genes of sDNB of every sample in stage IIIB for LUAD.(XLSX)  Click here for additional data file
Genes (9): OR51Q1, GBX2, SH3BGRL3, PRR3, ERO1A, ARHGEF39, NME1, IPO9, PRAME

Column: pcbi.1005633.s010.xlsx-Table_S8-Unnamed_650
Caption: stage IIIB LUAD in TCGA (Table 1), with 10 sDNBs identified by our method (**S8 Table**)  The genes of sDNB of every sample in stage IIIB for LUAD.(XLSX)  Click here for additional data file
Genes (10): BZW2, PTP4A2, SLC20A1, MAGOHB, DSCC1, CADM4, RPL22L1, LMNB2, DBN1, TNC

Column: pcbi.1005633.s010.xlsx-Table_S8-Unnamed_651
Caption: stage IIIB LUAD in TCGA (Table 1), with 10 sDNBs identified by our method (**S8 Table**)  The genes of sDNB of every sample in stage IIIB for LUAD.(XLSX)  Click here for additional data file
Genes (10): TMEM39A, RTN4RL2, NUCLEOLIN, CDC25C, PRXL2B, ZBTB18, TAS1R3, VDAC1, THOC1, ARHGAP33

Column: pcbi.1005633.s010.xlsx-Table_S8-Unnamed_652
Caption: stage IIIB LUAD in TCGA (Table 1), with 10 sDNBs identified by our method (**S8 Table**)  The genes of sDNB of every sample in stage IIIB for LUAD.(XLSX)  Click here for additional data file
Genes (8): VDAC2, KIF2C, PNMA3, UNC13B, OR8S1, CHAT, DSG2, CRLF1

Column: pcbi.1005633.s010.xlsx-Table_S8-Unnamed_653
Caption: stage IIIB LUAD in TCGA (Table 1), with 10 sDNBs identified by our method (**S8 Table**)  The genes of sDNB of every sample in stage IIIB for LUAD.(XLSX)  Click here for additional data file
Genes (10): MBOAT7, ZNF30, TMED3, NPB, CIP2A, GRAMD2B, FUBP1, DSCC1, CCNB1, PUS7

Column: pcbi.1005633.s010.xlsx-Table_S8-Unnamed_654
Caption: stage IIIB LUAD in TCGA (Table 1), with 10 sDNBs identified by our method (**S8 Table**)  The genes of sDNB of every sample in stage IIIB for LUAD.(XLSX)  Click here for additional data file
Genes (7): DAP3, RECQL, PITX1, SACK1A, MRPL2, TRNP1, WSB1

Column: pcbi.1005633.s010.xlsx-Table_S8-Unnamed_655
Caption: stage IIIB LUAD in TCGA (Table 1), with 10 sDNBs identified by our method (**S8 Table**)  The genes of sDNB of every sample in stage IIIB for LUAD.(XLSX)  Click here for additional data file
Genes (10): PAICS, PGM2, COL1A1, BMP8B, CEP85, PLEKHN1, CRLF1, ARHGEF19, YKT6, ENTPD7

Column: pcbi.1005633.s010.xlsx-Table_S8-Unnamed_656
Caption: stage IIIB LUAD in TCGA (Table 1), with 10 sDNBs identified by our method (**S8 Table**)  The genes of sDNB of every sample in stage IIIB for LUAD.(XLSX)  Click here for additional data file
Genes (10): PAFAH1B3, MSX1, GABRA5, SRP68, EXOSC10, BTBD8, EIF5AL1, SLC9A7, CENPF, PRRX2

Column: pcbi.1005633.s010.xlsx-Table_S8-Unnamed_657
Caption: stage IIIB LUAD in TCGA (Table 1), with 10 sDNBs identified by our method (**S8 Table**)  The genes of sDNB of every sample in stage IIIB for LUAD.(XLSX)  Click here for additional data file
Genes (9): SUDS3, PI3, DKC1, CKAP2L, CHORDC1, RUSC1, ADH6, MKRN3, ISYNA1

Column: pcbi.1005633.s010.xlsx-Table_S8-Unnamed_658
Caption: stage IIIB LUAD in TCGA (Table 1), with 10 sDNBs identified by our method (**S8 Table**)  The genes of sDNB of every sample in stage IIIB for LUAD.(XLSX)  Click here for additional data file
Genes (10): KCNK5, TBX15, ZBTB8B, ADAM11, CABYR, LRAT, WDR75, RFPL4B, DRP2, SYT12

Column: pcbi.1005633.s010.xlsx-Table_S8-Unnamed_659
Caption: stage IIIB LUAD in TCGA (Table 1), with 10 sDNBs identified by our method (**S8 Table**)  The genes of sDNB of every sample in stage IIIB for LUAD.(XLSX)  Click here for additional data file
Genes (10): POLR1B, ZNF492, RUMY2, CCNB1, NEMP2, NICOL1, RBM47, PTP4A3, RAET1L, SLCO1B3

Column: pcbi.1005633.s010.xlsx-Table_S8-Unnamed_660
Caption: stage IIIB LUAD in TCGA (Table 1), with 10 sDNBs identified by our method (**S8 Table**)  The genes of sDNB of every sample in stage IIIB for LUAD.(XLSX)  Click here for additional data file
Genes (9): PKMYT1, GNAS, STK31, STK3, HNRNPA1L2, SCT, KCP, GNL2, CDK2AP2

Column: pcbi.1005633.s010.xlsx-Table_S8-Unnamed_661
Caption: stage IIIB LUAD in TCGA (Table 1), with 10 sDNBs identified by our method (**S8 Table**)  The genes of sDNB of every sample in stage IIIB for LUAD.(XLSX)  Click here for additional data file
Genes (9): TMEM59L, STMN2, SLC39A4, CSRP3, IFNA1, SACK1D, VDAC1, NAA25, EME1

Column: pcbi.1005633.s010.xlsx-Table_S8-Unnamed_662
Caption: stage IIIB LUAD in TCGA (Table 1), with 10 sDNBs identified by our method (**S8 Table**)  The genes of sDNB of every sample in stage IIIB for LUAD.(XLSX)  Click here for additional data file
Genes (9): NSUN5, DCAF16, CDCA4, PIP4K2C, OGT, FXR1, BRIX1, AQP5, PCDHB6

Column: pcbi.1005633.s010.xlsx-Table_S8-Unnamed_663
Caption: stage IIIB LUAD in TCGA (Table 1), with 10 sDNBs identified by our method (**S8 Table**)  The genes of sDNB of every sample in stage IIIB for LUAD.(XLSX)  Click here for additional data file
Genes (8): AP3B2, RCN3, RAB3B, UGT8, SNORC, C1orf159, SPON2, FOXN4

Column: pcbi.1005633.s010.xlsx-Table_S8-Unnamed_664
Caption: stage IIIB LUAD in TCGA (Table 1), with 10 sDNBs identified by our method (**S8 Table**)  The genes of sDNB of every sample in stage IIIB for LUAD.(XLSX)  Click here for additional data file
Genes (8): GINS1, PRB3, SURF4, LHX2, TUBA1C, GPR84, TMEM184A, E2F5

Column: pcbi.1005633.s010.xlsx-Table_S8-Unnamed_665
Caption: stage IIIB LUAD in TCGA (Table 1), with 10 sDNBs identified by our method (**S8 Table**)  The genes of sDNB of every sample in stage IIIB for LUAD.(XLSX)  Click here for additional data file
Genes (9): MUC12, AURKA, SLCO1B3, RPL37, ZNF257, RIMS1, B4GALNT1, LSM12, KIF18B

Column: pcbi.1005633.s010.xlsx-Table_S8-Unnamed_666
Caption: stage IIIB LUAD in TCGA (Table 1), with 10 sDNBs identified by our method (**S8 Table**)  The genes of sDNB of every sample in stage IIIB for LUAD.(XLSX)  Click here for additional data file
Genes (9): CENPA, ANP32E, TNNI3, HDGF, PLOD2, ELMO3, NENF, CATSPERT, CTSV

Column: pcbi.1005633.s010.xlsx-Table_S8-Unnamed_667
Caption: stage IIIB LUAD in TCGA (Table 1), with 10 sDNBs identified by our method (**S8 Table**)  The genes of sDNB of every sample in stage IIIB for LUAD.(XLSX)  Click here for additional data file
Genes (9): SPMAP2, KICS2, SLC7A1, ZC3HC1, MCFD2, ADGRA3, VGLL2, GPATCH4, FAM193B

Column: pcbi.1005633.s010.xlsx-Table_S8-Unnamed_668
Caption: stage IIIB LUAD in TCGA (Table 1), with 10 sDNBs identified by our method (**S8 Table**)  The genes of sDNB of every sample in stage IIIB for LUAD.(XLSX)  Click here for additional data file
Genes (9): AK2, NOP2, TICRR, NSUN2, APOC3, RNPEP, STAMBPL1, TMEM63C, MMP13

Column: pcbi.1005633.s010.xlsx-Table_S8-Unnamed_669
Caption: stage IIIB LUAD in TCGA (Table 1), with 10 sDNBs identified by our method (**S8 Table**)  The genes of sDNB of every sample in stage IIIB for LUAD.(XLSX)  Click here for additional data file
Genes (9): COL10A1, TPX2, OAT, PHKA1, VAPA, TMEM177, CYP24A1, NUP85, WDR1

Column: pcbi.1005633.s010.xlsx-Table_S8-Unnamed_670
Caption: stage IIIB LUAD in TCGA (Table 1), with 10 sDNBs identified by our method (**S8 Table**)  The genes of sDNB of every sample in stage IIIB for LUAD.(XLSX)  Click here for additional data file
Genes (9): SP140L, MAGEC2, ZSCAN9, CNTNAP2, TLL2, SHCBP1, H4C14, G2E3, ZC3H3

Column: pcbi.1005633.s010.xlsx-Table_S8-Unnamed_671
Caption: stage IIIB LUAD in TCGA (Table 1), with 10 sDNBs identified by our method (**S8 Table**)  The genes of sDNB of every sample in stage IIIB for LUAD.(XLSX)  Click here for additional data file
Genes (8): FBXL19, LGALS4, CHCHD10, POLR3E, SACK1B, GYS1, VMA21, UBE2T

Column: pcbi.1005633.s010.xlsx-Table_S8-Unnamed_672
Caption: stage IIIB LUAD in TCGA (Table 1), with 10 sDNBs identified by our method (**S8 Table**)  The genes of sDNB of every sample in stage IIIB for LUAD.(XLSX)  Click here for additional data file
Genes (8): DEPDC1B, OPLAH, IKBIP, ADAM15, OR4C6, PSMD12, DDIT4, MTMR11

Column: pcbi.1005633.s010.xlsx-Table_S8-Unnamed_673
Caption: stage IIIB LUAD in TCGA (Table 1), with 10 sDNBs identified by our method (**S8 Table**)  The genes of sDNB of every sample in stage IIIB for LUAD.(XLSX)  Click here for additional data file
Genes (9): XRCC2, GJA3, TTC27, ZNF714, MCTP1, CDK2AP1, PYCR1, ZNF251, MRM3

Column: pcbi.1005633.s010.xlsx-Table_S8-Unnamed_674
Caption: stage IIIB LUAD in TCGA (Table 1), with 10 sDNBs identified by our method (**S8 Table**)  The genes of sDNB of every sample in stage IIIB for LUAD.(XLSX)  Click here for additional data file
Genes (8): TOX3, PRCC, SLC35F4, SRD5A1, PLA2G2F, HOXD10, INTS8, MTMR12

Column: pcbi.1005633.s010.xlsx-Table_S8-Unnamed_675
Caption: stage IIIB LUAD in TCGA (Table 1), with 10 sDNBs identified by our method (**S8 Table**)  The genes of sDNB of every sample in stage IIIB for LUAD.(XLSX)  Click here for additional data file
Genes (9): KRT19, HMMR, KIF1A, CHEK1, KREMEN2, RTKN, GCGR, C1orf35, RGS17

Column: pcbi.1005633.s010.xlsx-Table_S8-Unnamed_676
Caption: stage IIIB LUAD in TCGA (Table 1), with 10 sDNBs identified by our method (**S8 Table**)  The genes of sDNB of every sample in stage IIIB for LUAD.(XLSX)  Click here for additional data file
Genes (8): COL6A3, ELMO3, HGD, AKNAD1, PIGM, TFR2, HMHB1, BRIP1

Column: pcbi.1005633.s010.xlsx-Table_S8-Unnamed_677
Caption: stage IIIB LUAD in TCGA (Table 1), with 10 sDNBs identified by our method (**S8 Table**)  The genes of sDNB of every sample in stage IIIB for LUAD.(XLSX)  Click here for additional data file
Genes (9): UCN, PWP2, KIF14, E2F5, FAF2, DEPDC1, C6orf15, PAK1, POLDIP2

Column: pcbi.1005633.s010.xlsx-Table_S8-Unnamed_678
Caption: stage IIIB LUAD in TCGA (Table 1), with 10 sDNBs identified by our method (**S8 Table**)  The genes of sDNB of every sample in stage IIIB for LUAD.(XLSX)  Click here for additional data file
Genes (7): MZT2B, ANXA10, ELK3, RAD54L, CDYL, TDRD5, THOP1

Column: pcbi.1005633.s010.xlsx-Table_S8-Unnamed_679
Caption: stage IIIB LUAD in TCGA (Table 1), with 10 sDNBs identified by our method (**S8 Table**)  The genes of sDNB of every sample in stage IIIB for LUAD.(XLSX)  Click here for additional data file
Genes (9): DENND1A, SNF8, CEBPG, DHTKD1, PKP1, PHKG2, DUSP5, SYT12, TUBAL3

Column: pcbi.1005633.s010.xlsx-Table_S8-Unnamed_680
Caption: stage IIIB LUAD in TCGA (Table 1), with 10 sDNBs identified by our method (**S8 Table**)  The genes of sDNB of every sample in stage IIIB for LUAD.(XLSX)  Click here for additional data file
Genes (9): ZNF571, ADAM15, TBC1D8B, APOBEC3B, ZWINT, TRAPPC1, CELSR3, MRPL19, PRSS1

Column: pcbi.1005633.s010.xlsx-Table_S8-Unnamed_681
Caption: stage IIIB LUAD in TCGA (Table 1), with 10 sDNBs identified by our method (**S8 Table**)  The genes of sDNB of every sample in stage IIIB for LUAD.(XLSX)  Click here for additional data file
Genes (8): PLOD1, SACK1H, CILP2, ESPL1, COPZ1, SPRN, PAQR4, SKA1

Column: pcbi.1005633.s010.xlsx-Table_S8-Unnamed_682
Caption: stage IIIB LUAD in TCGA (Table 1), with 10 sDNBs identified by our method (**S8 Table**)  The genes of sDNB of every sample in stage IIIB for LUAD.(XLSX)  Click here for additional data file
Genes (9): SLBP, PSAT1, KRT17, EYS, HJURP, GJB3, ORC2, ATAD2, ZNF785

Column: pcbi.1005633.s010.xlsx-Table_S8-Unnamed_683
Caption: stage IIIB LUAD in TCGA (Table 1), with 10 sDNBs identified by our method (**S8 Table**)  The genes of sDNB of every sample in stage IIIB for LUAD.(XLSX)  Click here for additional data file
Genes (9): KISS1R, MRPS27, NT5M, SMTN, DUSP9, ODC1, SDF2L1, POLR2I, XRCC2

Column: pcbi.1005633.s010.xlsx-Table_S8-Unnamed_684
Caption: stage IIIB LUAD in TCGA (Table 1), with 10 sDNBs identified by our method (**S8 Table**)  The genes of sDNB of every sample in stage IIIB for LUAD.(XLSX)  Click here for additional data file
Genes (8): SOX9, NFYA, DYNLT2, ZFP42, H3C14, FHOD3, SLCO1B1, PAFAH1B3

Column: pcbi.1005633.s010.xlsx-Table_S8-Unnamed_685
Caption: stage IIIB LUAD in TCGA (Table 1), with 10 sDNBs identified by our method (**S8 Table**)  The genes of sDNB of every sample in stage IIIB for LUAD.(XLSX)  Click here for additional data file
Genes (9): FOXM1, ORC5, DCAF12L1, SH3TC2, GABRB3, BARX1, METTL26, HDAC1, WDR4

Column: pcbi.1005633.s010.xlsx-Table_S8-Unnamed_686
Caption: stage IIIB LUAD in TCGA (Table 1), with 10 sDNBs identified by our method (**S8 Table**)  The genes of sDNB of every sample in stage IIIB for LUAD.(XLSX)  Click here for additional data file
Genes (9): PRRC1, FAM24B, TMEM52, MTHFD2, AURKB, RBM20, TIMELESS, COL3A1, SLC52A2

Column: pcbi.1005633.s010.xlsx-Table_S8-Unnamed_687
Caption: stage IIIB LUAD in TCGA (Table 1), with 10 sDNBs identified by our method (**S8 Table**)  The genes of sDNB of every sample in stage IIIB for LUAD.(XLSX)  Click here for additional data file
Genes (9): PUS7, TTC39C, TRIM15, POLQ, TMEM87B, PSMD11, DSG2, DMP1, KIF11

Column: pcbi.1005633.s010.xlsx-Table_S8-Unnamed_688
Caption: stage IIIB LUAD in TCGA (Table 1), with 10 sDNBs identified by our method (**S8 Table**)  The genes of sDNB of every sample in stage IIIB for LUAD.(XLSX)  Click here for additional data file
Genes (7): SLC35B2, NPAS2, FAAP20, KHDC4, SLCO5A1, FOXN1, PFKP

Column: pcbi.1005633.s010.xlsx-Table_S8-Unnamed_689
Caption: stage IIIB LUAD in TCGA (Table 1), with 10 sDNBs identified by our method (**S8 Table**)  The genes of sDNB of every sample in stage IIIB for LUAD.(XLSX)  Click here for additional data file
Genes (8): JMJD4, PLA2G4A, NSMF, WFDC3, TM4SF20, TROAP, KIF23, ANKEF1

Column: pcbi.1005633.s010.xlsx-Table_S8-Unnamed_690
Caption: stage IIIB LUAD in TCGA (Table 1), with 10 sDNBs identified by our method (**S8 Table**)  The genes of sDNB of every sample in stage IIIB for LUAD.(XLSX)  Click here for additional data file
Genes (9): CDKN2A, TAF7L, CCNP, PKMYT1, H1-0, HNRNPR, CCNB1, BET1L, ZNF517

Column: pcbi.1005633.s010.xlsx-Table_S8-Unnamed_691
Caption: stage IIIB LUAD in TCGA (Table 1), with 10 sDNBs identified by our method (**S8 Table**)  The genes of sDNB of every sample in stage IIIB for LUAD.(XLSX)  Click here for additional data file
Genes (9): CENPA, C2CD4D, MESP2, GPR87, PCP4, CYP24A1, PTPRH, GOLGA5, TNNC2

Column: pcbi.1005633.s010.xlsx-Table_S8-Unnamed_692
Caption: stage IIIB LUAD in TCGA (Table 1), with 10 sDNBs identified by our method (**S8 Table**)  The genes of sDNB of every sample in stage IIIB for LUAD.(XLSX)  Click here for additional data file
Genes (9): TLCD3B, ANXA10, SEC24A, FZR1, PIGS, KIF15, RPN1, HROB, IFITM5

Column: pcbi.1005633.s010.xlsx-Table_S8-Unnamed_693
Caption: stage IIIB LUAD in TCGA (Table 1), with 10 sDNBs identified by our method (**S8 Table**)  The genes of sDNB of every sample in stage IIIB for LUAD.(XLSX)  Click here for additional data file
Genes (9): CXADR, MESP2, S100A2, GPN1, PSMB7, DCAF16, ABCC3, TMED3, SGPP2

Column: pcbi.1005633.s010.xlsx-Table_S8-Unnamed_694
Caption: stage IIIB LUAD in TCGA (Table 1), with 10 sDNBs identified by our method (**S8 Table**)  The genes of sDNB of every sample in stage IIIB for LUAD.(XLSX)  Click here for additional data file
Genes (8): KIF20A, RNF186, C10orf90, MPHOSPH9, DRP2, FBXO24, SERINC2, SORD

Column: pcbi.1005633.s010.xlsx-Table_S8-Unnamed_695
Caption: stage IIIB LUAD in TCGA (Table 1), with 10 sDNBs identified by our method (**S8 Table**)  The genes of sDNB of every sample in stage IIIB for LUAD.(XLSX)  Click here for additional data file
Genes (9): TNPO3, FUT3, SGPP2, DNAJC10, WDR62, DLK1, CRCT1, FKBP2, DLGAP5

Column: pcbi.1005633.s010.xlsx-Table_S8-Unnamed_696
Caption: stage IIIB LUAD in TCGA (Table 1), with 10 sDNBs identified by our method (**S8 Table**)  The genes of sDNB of every sample in stage IIIB for LUAD.(XLSX)  Click here for additional data file
Genes (9): FNDC1, TRPS1, MAPDA, PDCD5, PSMD4, DYNC1I1, KRT78, AMPH, SGO1

Column: pcbi.1005633.s010.xlsx-Table_S8-Unnamed_697
Caption: stage IIIB LUAD in TCGA (Table 1), with 10 sDNBs identified by our method (**S8 Table**)  The genes of sDNB of every sample in stage IIIB for LUAD.(XLSX)  Click here for additional data file
Genes (8): CDK2AP1, ZIC2, PAICS, LRRC69, PODXL2, CCDC185, SULF1, SLC29A4

Column: pcbi.1005633.s010.xlsx-Table_S8-Unnamed_698
Caption: stage IIIB LUAD in TCGA (Table 1), with 10 sDNBs identified by our method (**S8 Table**)  The genes of sDNB of every sample in stage IIIB for LUAD.(XLSX)  Click here for additional data file
Genes (8): NIF3L1, POLM, TNFRSF17, WDR87, MECR, CDCA5, FBXO43, COPA

Column: pcbi.1005633.s010.xlsx-Table_S8-Unnamed_699
Caption: stage IIIB LUAD in TCGA (Table 1), with 10 sDNBs identified by our method (**S8 Table**)  The genes of sDNB of every sample in stage IIIB for LUAD.(XLSX)  Click here for additional data file
Genes (8): EFHD1, G6PD, PGM2L1, ACOT11, VIRMA, TOMM20, STARD10, OXLD1

Column: pcbi.1005633.s010.xlsx-Table_S8-Unnamed_700
Caption: stage IIIB LUAD in TCGA (Table 1), with 10 sDNBs identified by our method (**S8 Table**)  The genes of sDNB of every sample in stage IIIB for LUAD.(XLSX)  Click here for additional data file
Genes (9): IRGC, UQCC2, TUBB3, CDIN1, ZNF875, RNF212, ZNF7, LRCH4, CS

Column: pcbi.1005633.s010.xlsx-Table_S8-Unnamed_701
Caption: stage IIIB LUAD in TCGA (Table 1), with 10 sDNBs identified by our method (**S8 Table**)  The genes of sDNB of every sample in stage IIIB for LUAD.(XLSX)  Click here for additional data file
Genes (8): PRKCG, RAD54B, UQCC2, BRIP1, CDC20, TUBB3, TYMS, KCNC2

Column: pcbi.1005633.s010.xlsx-Table_S8-Unnamed_702
Caption: stage IIIB LUAD in TCGA (Table 1), with 10 sDNBs identified by our method (**S8 Table**)  The genes of sDNB of every sample in stage IIIB for LUAD.(XLSX)  Click here for additional data file
Genes (9): KIF15, SLC44A5, SERINC2, GLB1L2, IARS1, S100A10, TFR2, PIMREG, NUF2

Column: pcbi.1005633.s010.xlsx-Table_S8-Unnamed_703
Caption: stage IIIB LUAD in TCGA (Table 1), with 10 sDNBs identified by our method (**S8 Table**)  The genes of sDNB of every sample in stage IIIB for LUAD.(XLSX)  Click here for additional data file
Genes (9): PORCN, TCF19, PAPOLA, APC2, BMP8A, MAZ, ACTBL2, ZC3H3, KIF14

Column: pcbi.1005633.s010.xlsx-Table_S8-Unnamed_704
Caption: stage IIIB LUAD in TCGA (Table 1), with 10 sDNBs identified by our method (**S8 Table**)  The genes of sDNB of every sample in stage IIIB for LUAD.(XLSX)  Click here for additional data file
Genes (9): PNPLA1, MUC5B, CRYGN, POLR1F, IL11, DDX21, MST1, ZNF280B, SLC35A3

Column: pcbi.1005633.s010.xlsx-Table_S8-Unnamed_705
Caption: stage IIIB LUAD in TCGA (Table 1), with 10 sDNBs identified by our method (**S8 Table**)  The genes of sDNB of every sample in stage IIIB for LUAD.(XLSX)  Click here for additional data file
Genes (8): NETO1, KPNA2, SRPRA, ORC6, GJB5, XPO1, CSE1L, MRPL12

Column: pcbi.1005633.s010.xlsx-Table_S8-Unnamed_706
Caption: stage IIIB LUAD in TCGA (Table 1), with 10 sDNBs identified by our method (**S8 Table**)  The genes of sDNB of every sample in stage IIIB for LUAD.(XLSX)  Click here for additional data file
Genes (9): PDIA2, MCHR2, DHTKD1, C2CD4D, MTX1, KRT75, SELENOI, HOXB6, NDUFS2

Column: pcbi.1005633.s010.xlsx-Table_S8-Unnamed_707
Caption: stage IIIB LUAD in TCGA (Table 1), with 10 sDNBs identified by our method (**S8 Table**)  The genes of sDNB of every sample in stage IIIB for LUAD.(XLSX)  Click here for additional data file
Genes (8): TDRD5, TMUB1, HYCC1, RHOV, LINGO2, ERO1B, ZNF566, BUB1B

Column: pcbi.1005633.s010.xlsx-Table_S8-Unnamed_708
Caption: stage IIIB LUAD in TCGA (Table 1), with 10 sDNBs identified by our method (**S8 Table**)  The genes of sDNB of every sample in stage IIIB for LUAD.(XLSX)  Click here for additional data file
Genes (9): NOP14, MPI, CCNJL, BIRC5, PHKG2, STT3A, SKA3, PRSS16, GOLM1

Column: pcbi.1005633.s010.xlsx-Table_S8-Unnamed_709
Caption: stage IIIB LUAD in TCGA (Table 1), with 10 sDNBs identified by our method (**S8 Table**)  The genes of sDNB of every sample in stage IIIB for LUAD.(XLSX)  Click here for additional data file
Genes (7): SPEG, TUBB3, GNG4, DOCK5, AARSD1, CRNN, SRPX2

Column: pcbi.1005633.s010.xlsx-Table_S8-Unnamed_710
Caption: stage IIIB LUAD in TCGA (Table 1), with 10 sDNBs identified by our method (**S8 Table**)  The genes of sDNB of every sample in stage IIIB for LUAD.(XLSX)  Click here for additional data file
Genes (8): BPGM, CAMKV, FLAD1, VWA7, MRGBP, ACMSD, PIP4K2C, SRD5A1

Column: pcbi.1005633.s010.xlsx-Table_S8-Unnamed_711
Caption: stage IIIB LUAD in TCGA (Table 1), with 10 sDNBs identified by our method (**S8 Table**)  The genes of sDNB of every sample in stage IIIB for LUAD.(XLSX)  Click here for additional data file
Genes (9): EIF3B, PAK1IP1, CPNE7, TUBB, POLE2, POLQ, GORASP2, CASP4, ADCK5

Column: pcbi.1005633.s010.xlsx-Table_S8-Unnamed_712
Caption: stage IIIB LUAD in TCGA (Table 1), with 10 sDNBs identified by our method (**S8 Table**)  The genes of sDNB of every sample in stage IIIB for LUAD.(XLSX)  Click here for additional data file
Genes (9): EPHA10, BMAL2, IVL, ZSCAN21, KIF18B, PATJ, CNOT11, PIGZ, EIF5B

Column: pcbi.1005633.s010.xlsx-Table_S8-Unnamed_713
Caption: stage IIIB LUAD in TCGA (Table 1), with 10 sDNBs identified by our method (**S8 Table**)  The genes of sDNB of every sample in stage IIIB for LUAD.(XLSX)  Click here for additional data file
Genes (8): IL36R, CENPV, HTR2C, OSBP2, FGF11, SLC35F2, ZIC3, MYO1G

Column: pcbi.1005633.s010.xlsx-Table_S8-Unnamed_714
Caption: stage IIIB LUAD in TCGA (Table 1), with 10 sDNBs identified by our method (**S8 Table**)  The genes of sDNB of every sample in stage IIIB for LUAD.(XLSX)  Click here for additional data file
Genes (8): CHRNA7, LBX2, LYG1, XPOT, ATOH7, PLOD3, GPT2, MSI1

Column: pcbi.1005633.s010.xlsx-Table_S8-Unnamed_715
Caption: stage IIIB LUAD in TCGA (Table 1), with 10 sDNBs identified by our method (**S8 Table**)  The genes of sDNB of every sample in stage IIIB for LUAD.(XLSX)  Click here for additional data file
Genes (9): H1-2, CHMP4C, PABPC1, MESP1, STIL, SPC24, SH3BGRL2, CDH3, COASY

Column: pcbi.1005633.s010.xlsx-Table_S8-Unnamed_716
Caption: stage IIIB LUAD in TCGA (Table 1), with 10 sDNBs identified by our method (**S8 Table**)  The genes of sDNB of every sample in stage IIIB for LUAD.(XLSX)  Click here for additional data file
Genes (8): NECTIN4, CHPF2, SKA1, IBTK, AMTN, SPDYE3, FBXL6, MPHOSPH9

Column: pcbi.1005633.s010.xlsx-Table_S8-Unnamed_717
Caption: stage IIIB LUAD in TCGA (Table 1), with 10 sDNBs identified by our method (**S8 Table**)  The genes of sDNB of every sample in stage IIIB for LUAD.(XLSX)  Click here for additional data file
Genes (9): CCDC47, ARCN1, ATP10B, MANF, RGS20, EPHA10, WDHD1, FAAP24, COPG1

Column: pcbi.1005633.s010.xlsx-Table_S8-Unnamed_718
Caption: stage IIIB LUAD in TCGA (Table 1), with 10 sDNBs identified by our method (**S8 Table**)  The genes of sDNB of every sample in stage IIIB for LUAD.(XLSX)  Click here for additional data file
Genes (9): FAM50A, DDX56, KCNH1, BNIP3, NDC1, ADCK5, YDJC, PLEKHN1, PTTG1

Column: pcbi.1005633.s010.xlsx-Table_S8-Unnamed_719
Caption: stage IIIB LUAD in TCGA (Table 1), with 10 sDNBs identified by our method (**S8 Table**)  The genes of sDNB of every sample in stage IIIB for LUAD.(XLSX)  Click here for additional data file
Genes (9): GDA, MRM1, MYBL1, BNIP5, SREK1, PRC1, ECD, AHNAK2, AUNIP

Column: pcbi.1005633.s010.xlsx-Table_S8-Unnamed_720
Caption: stage IIIB LUAD in TCGA (Table 1), with 10 sDNBs identified by our method (**S8 Table**)  The genes of sDNB of every sample in stage IIIB for LUAD.(XLSX)  Click here for additional data file
Genes (9): NFATC4, TYW5, IL20RB, FJX1, BEST4, MAGOHB, GTF2H2, KNTC1, RBPMS2

Column: pcbi.1005633.s010.xlsx-Table_S8-Unnamed_721
Caption: stage IIIB LUAD in TCGA (Table 1), with 10 sDNBs identified by our method (**S8 Table**)  The genes of sDNB of every sample in stage IIIB for LUAD.(XLSX)  Click here for additional data file
Genes (9): NEMP1, CPSF3, USO1, NDUFS2, DRAP1, MCM4, UBE2V1, KCNK9, BRCA1

Column: pcbi.1005633.s010.xlsx-Table_S8-Unnamed_722
Caption: stage IIIB LUAD in TCGA (Table 1), with 10 sDNBs identified by our method (**S8 Table**)  The genes of sDNB of every sample in stage IIIB for LUAD.(XLSX)  Click here for additional data file
Genes (9): CCL21, FGF5, TRIM31, H2BC12, MMP15, CNOT11, PHKG2, GABPB2, PUS7

Column: pcbi.1005633.s010.xlsx-Table_S8-Unnamed_723
Caption: stage IIIB LUAD in TCGA (Table 1), with 10 sDNBs identified by our method (**S8 Table**)  The genes of sDNB of every sample in stage IIIB for LUAD.(XLSX)  Click here for additional data file
Genes (7): UTP15, NKX3-1, SLC29A4, SMOX, EIF3CL, TRIM31, NGEF

Column: pcbi.1005633.s010.xlsx-Table_S8-Unnamed_724
Caption: stage IIIB LUAD in TCGA (Table 1), with 10 sDNBs identified by our method (**S8 Table**)  The genes of sDNB of every sample in stage IIIB for LUAD.(XLSX)  Click here for additional data file
Genes (9): LRRC59, CBX8, HNF1A, NUF2, PHF6, CENPF, CDK1, FKBP10, EIF4G1

Column: pcbi.1005633.s010.xlsx-Table_S8-Unnamed_725
Caption: stage IIIB LUAD in TCGA (Table 1), with 10 sDNBs identified by our method (**S8 Table**)  The genes of sDNB of every sample in stage IIIB for LUAD.(XLSX)  Click here for additional data file
Genes (8): LIPI, ZNF114, UTP25, P3H1, GOLM1, CD46, MAP4K4, SPR

Column: pcbi.1005633.s010.xlsx-Table_S8-Unnamed_726
Caption: stage IIIB LUAD in TCGA (Table 1), with 10 sDNBs identified by our method (**S8 Table**)  The genes of sDNB of every sample in stage IIIB for LUAD.(XLSX)  Click here for additional data file
Genes (8): C10orf90, ERAL1, PAK1, ATP5MF, BRDT, MAGED4B, FEZF1, WFDC3
